Paper: PMC10557580 (part 2 of 2)
Gene lists read by software from the paper's tables and supplementary files (Rummagene). Names were converted to human gene symbols, whatever the organism studied; row order is not kept.

Column: media-2.xlsx-4_SigEnriched_CRAPome_filtered-Gene
Genes (1092): AAGAB, AAR2, AARS1, AASDHPPT, AASS, ABCB7, ABCC1, ABCD3, ABCE1, ABCF2, ABCF3, ABHD12, ABHD16A, ABL2, ACAD9, ACADM, ACBD3, ACOT9, ACSL4, ADSS2, AFG2B, AGAP1, AGFG2, AGK, AGPAT3, AGPAT4, AGPAT5, AGPS, AGTPBP1, AHSG, AIMP1, AIMP2, AK1, AK6, AKIP1, AKR1B1, AKR7A2, ALDH1L2, ALDH3A2, ALG1, ALG11, ALG3, AMFR, ANAPC1, ANAPC7, ANKFY1, ANKLE2, ANKRD26, ANKRD28, ANKS1A, ANXA11, ANXA6, ANXA7, AP1B1, AP1G1, AP1M1, AP1S2, AP3D1, AP3M1, AP3S1, API5, APPL1, ARFGAP1, ARFGAP2, ARFGEF1, ARFGEF2, ARHGAP1, ARHGAP17, ARHGAP29, ARHGAP5, ARHGAP8, ARHGDIA, ARHGEF1, ARHGEF12, ARHGEF39, ARHGEF40, ARHGEF7, ARL1, ARL10, ARL2, ARL6IP6, ARL8B, ARMC6, ARMC9, ARMCX3, ARRB2, ASNS, ASPH, ATAD1, ATF6, ATG2A, ATG3, ATG4B, ATP13A1, ATP1B1, ATP1B3, ATP5MK, ATP6V0D1, ATP6V1A, ATP6V1H, ATXN10, AUP1, AXIN2, B4GALT7, BABAM1, BABAM2, BAG5, BAG6, BAX, BCAS3, BCCIP, BCL2L13, BCOR, BID, BIRC2, BIRC6, BLTP3A, BPNT1, BRAT1, BRCC3, BRI3, BRI3BP, BROX, BSN, BTAF1, C2CD3, CAB39L, CACYBP, CAMK2G, CAPN2, CAPNS1, CARD19, CARM1, CBR1, CBS, CCDC127, CCDC22, CCDC47, CCDC93, CCZ1B, CD276, CD47, CD59, CDC16, CDC23, CDC27, CDC37, CDC42BPB, CDC45, CDC50A, CDC6, CDC7, CDK4, CDK5, CDK5RAP3, CDKAL1, CDKN2A, CELSR1, CENPM, CEP112, CEP135, CEP152, CEP164, CEP192, CEP250, CEP295, CEP44, CEP57L1, CEP63, CEP72, CEP97, CERS2, CERT1, CETN2, CHCHD3, CHCHD6, CHD1L, CHORDC1, CHP1, CHPF, CIAO2B, CIP2A, CISD1, CISD2, CKAP4, CKAP5, CLASP1, CLASP2, CLCC1, CLMN, CLN6, CLPTM1L, CLTB, CMTR1, CNIH4, CNOT1, CNOT10, CNOT11, CNOT2, CNOT3, CNOT9, COASY, COG4, COG5, COG6, COG7, COLGALT1, COMMD2, COMMD4, COMTD1, COPA, COPE, COPS3, COPS4, COPZ1, COQ8A, COX11, COX15, CPNE1, CPOX, CPT2, CROCC, CTNNAL1, CTNNBL1, CUL2, CUL4B, CUL5, CUX1, CXADR, CYB5R1, CYB5R3, CYC1, DAD1, DARS2, DCAF1, DCAKD, DCP1A, DCUN1D5, DDX19A, DEPDC7, DESI1, DHCR24, DHCR7, DHFR, DHRS13, DHRS7, DHRS7B, DIABLO, DIAPH1, DIAPH2, DIAPH3, DICER1, DIPK1B, DIS3, DLAT, DMAC2, DMAP1, DNAAF5, DNAJA2, DNAJB1, DNAJC11, DNAJC13, DNAJC7, DNM1L, DNM2, DOLK, DPF2, DPM1, DRG1, DRG2, DTL, DTX3L, DTYMK, DVL2, DYM, DYNC1I2, DYNC1LI1, DYNC1LI2, DYNC2H1, DZIP1L, EARS2, ECD, ECHDC1, EDC3, EDC4, EEF1E1, EFL1, EI24, EIF2A, EIF2AK2, EIF2AK4, EIF2B1, EIF2B3, EIF2D, EIF4E, EIF4G2, EIF4G3, EIF4H, EIF5B, ELP2, EMC2, EMC6, EML4, EPHX1, EPS15L1, ERGIC1, ERLIN1, ERLIN2, ESRRA, ESYT1, ESYT2, ETF1, ETFB, EXOC1, EXOC2, EXOC3, EXOC4, EXOC5, EXOC6, EXOSC1, EXOSC10, FAF1, FAF2, FAM162A, FAM171A1, FAM91A1, FANCD2, FANCI, FAR1, FAR2, FARSA, FARSB, FASTKD1, FASTKD3, FASTKD5, FAT3, FBF1, FBXO7, FERMT2, FIGNL1, FKBP15, FKBP8, FLAD1, FLOT1, FLOT2, FNDC3A, GABARAPL2, GAK, GALK1, GALNT1, GALNT2, GAPVD1, GARS1, GAS1, GATAD2A, GATAD2B, GBF1, GCAT, GCDH, GCFC2, GCLM, GDI2, GEMIN2, GEMIN5, GEMIN6, GET3, GET4, GFM1, GGA1, GHDC, GHITM, GIT1, GIT2, GK, GLMN, GLRX3, GLS, GNG10, GNG5, GNL1, GNPNAT1, GOLGA2, GOLIM4, GOPC, GPAT4, GPHN, GPHRA, GPN1, GPR50, GPS1, GPX8, GRB10, GSK3B, GSPT2, GTPBP1, GTPBP2, GUF1, HACD3, HACL2, HAUS3, HAUS4, HAUS6, HAUS7, HAUS8, HCCS, HDHD5, HEATR3, HEATR5B, HECTD1, HECTD3, HELLS, HERC4, HERC5, HGH1, HIP1R, HIRA, HK1, HK2, HLA-C, HM13, HMCES, HMGCR, HNRNPLL, HOXD13, HPRT1, HPS6, HSBP1, HSD17B11, HSD17B12, HSD17B4, HSD17B7, HSPA4L, HSPBP1, HTRA2, HUWE1, HYOU1, IDH3A, IDH3B, IFFO1, IFI44, IFIH1, IFIT1, IFIT2, IFIT3, IFIT5, IFT27, IGF1R, ILK, IMMT, IMP4, INF2, INPP5K, INTS1, INTS7, IPO11, IPO4, IPO7, IPO8, IPO9, IREB2, IRF2BP1, IST1, KATNA1, KATNB1, KCTD12, KCTD3, KDELR1, KDM1A, KIF20A, KIF21A, KIF4A, KIFBP, KNL1, KPNA1, KPNA3, KPNA4, KTI12, LAMP1, LAMP2, LAMTOR1, LAMTOR2, LAMTOR4, LAMTOR5, LANCL1, LAS1L, LATS1, LBHD2, LCLAT1, LEPROT, LGALS3BP, LIG1, LMAN2, LMBR1L, LNPK, LPCAT2, LRATD2, LRBA, LRRC40, LRRC47, LRRC57, LRWD1, LTN1, LZTS1, MACO1, MAD1L1, MAD2L1, MAGED1, MAGED2, MAGT1, MAN1B1, MAP2K1, MAP2K2, MAP2K7, MAP3K20, MAP3K21, MAP4K5, MAPK1, MAPK14, MARCHF7, MAVS, MCM2, MCMBP, MCTS1, MDN1, MED12, MED23, MEN1, METAP2, METTL13, METTL2B, MFN1, MFSD8, MGAT2, MGST3, MIF, MIOS, MLF2, MMACHC, MMS19, MOB1A, MOGS, MON2, MPHOSPH9, MPP1, MPZL1, MSH2, MSH3, MSI2, MSTO1, MT-CO2, MT-ND4, MTA1, MTA2, MTARC2, MTCH2, MTFR2, MTOR, MTR, MTX1, MTX2, MUL1, MYO19, NAA15, NACC1, NAMPT, NBAS, NCAPD2, NCAPD3, NCAPG, NCAPG2, NCDN, NCKAP1, NCLN, NDRG1, NDRG3, NDUFA11, NDUFA5, NDUFA6, NDUFA9, NDUFB1, NDUFB10, NDUFB11, NDUFB4, NDUFS5, NDUFS7, NDUFS8, NDUFV1, NEK1, NEK2, NEK3, NEK4, NEK7, NEK9, NELFCD, NEMF, NF1, NFS1, NHEJ1, NHLRC2, NISCH, NLRX1, NMD3, NME3, NNT, NOM1, NPC1, NPHP4, NRM, NSDHL, NSF, NSFL1C, NUB1, NUBP2, NUDCD1, NUDCD2, NUF2, NUP155, NUP188, NUP205, NUP37, NUP54, NUP88, NUP93, NVL, ODF2, OGA, OPA1, OPA3, ORC4, ORC5, OSBP, OSBPL11, OSTC, OTUB1, OTUD7B, OXSR1, PACSIN2, PAFAH1B2, PAK2, PALS2, PARS2, PATL1, PAXIP1, PCDH7, PCK2, PCNT, PDCD2L, PDCD6, PDHB, PDK1, PDS5A, PDXDC1, PEX1, PEX11B, PEX14, PEX3, PFAS, PGAP4, PGRMC1, PGRMC2, PHKA2, PI4KA, PIAS1, PICALM, PIGG, PIK3C3, PIK3CA, PIK3R1, PIK3R4, PITPNB, PKN1, PKN2, PLA2G4A, PLAA, PLK1, PLSCR1, PML, PMVK, PNP, POC1A, POC5, POLA1, POLA2, POLD1, POLDIP2, POLR1C, POLR3C, POLR3E, POMGNT2, PPA1, PPM1F, PPP1R7, PPP2R3C, PPP4C, PPP4R1, PPP6R3, PRAF2, PREB, PRICKLE3, PRKAA1, PRKAA2, PRKACA, PRKACB, PRKAR2A, PRKCD, PRKD3, PSMA1, PSMA3, PSMA7, PSMB2, PSMB4, PSMB5, PSMB6, PSMC1, PSMC6, PSMD11, PSMD13, PSMD14, PSMD8, PSME3, PSMG1, PTDSS1, PTDSS2, PTGES3, PTGR3, PTP4A2, PTPA, PTPN1, PTPN23, PTPRA, PTPRK, PXMP2, PYCR1, RAB11A, RAB13, RAB14, RAB18, RAB1B, RAB29, RAB2A, RAB3GAP1, RAB3GAP2, RAB6A, RAB8A, RABGAP1, RABGAP1L, RAC1, RAD21, RAD54L2, RALA, RALGAPA1, RAP1GDS1, RAP2C, RAPGEF6, RASA1, RAVER1, RBM27, RBSN, RCE1, RDH10, RELCH, RER1, RHBDD2, RHEB, RHOT1, RHOT2, RHOU, RIC8A, RICTOR, RIOK1, RIPK1, RIPK4, RNASEH2A, RNF126, RNF170, RNF5, RNGTT, RNPEP, RPA3, RPAP1, RPGRIP1L, RPRD1A, RPRD1B, RPRD2, RPS6KA3, RPS6KA5, RPS6KB2, RPTOR, RRAGC, RRP8, RSU1, RTN4, RUFY1, S100A11, S100A2, SAMD1, SAMHD1, SAMM50, SAR1A, SAR1B, SARM1, SARS1, SASS6, SBNO1, SCAF8, SCFD1, SCFD2, SCML2, SCO2, SCYL1, SCYL2, SEC14L1, SEC16A, SEC22B, SEC23A, SEC23B, SEC24A, SEC24B, SEC24C, SEC31A, SEC61A1, SEC61A2, SEC63, SEPTIN6, SEPTIN7, SESN2, SETD3, SFT2D2, SFXN1, SFXN4, SGPL1, SH3BP4, SHC1, SHOC2, SIRT2, SKIC3, SLC1A3, SLC25A1, SLC25A10, SLC25A12, SLC25A13, SLC25A20, SLC25A22, SLC25A30, SLC25A33, SLC27A4, SLC2A1, SLC30A5, SLC30A6, SLC30A7, SLC35F6, SLC38A1, SLC38A2, SLC39A1, SLC39A10, SLC39A14, SLC39A7, SLC4A7, SLC7A1, SLC7A5, SLK, SMARCA4, SMARCAD1, SMARCC1, SMARCD2, SMARCE1, SMC2, SMC3, SMC5, SMCHD1, SMN1, SMPD4, SNAP47, SNX17, SNX5, SNX6, SPAG9, SPART, SPC24, SPC25, SPCS2, SPR, SPTLC2, SQSTM1, SRM, SRP19, SRP54, SRP68, SRPRA, SRPRB, ST13, ST7, STAG2, STAT5A, STIL, STK25, STK39, STK4, STOML2, STRN4, STT3A, STT3B, STX18, STXBP1, STXBP2, STXBP4, SUCLA2, SUPT5H, SURF4, SYMPK, TANC1, TARBP1, TAX1BP1, TBC1D10B, TBC1D15, TBC1D23, TBC1D4, TBCB, TBCC, TBCD, TBCE, TBK1, TCF25, TDP2, TDRD7, TECR, TELO2, THEM6, THUMPD3, TICRR, TIMELESS, TIMM17B, TIMM21, TIMM44, TIPRL, TLCD3A, TM9SF1, TMCO1, TMED10, TMEM109, TMEM11, TMEM126A, TMEM165, TMEM177, TMEM201, TMEM245, TMEM254, TMEM33, TMEM41B, TMEM70, TMEM97, TMT1A, TMX1, TNIP1, TNPO1, TNPO2, TNPO3, TOMM22, TOMM40, TOMM70, TOP3A, TOR1AIP1, TRABD, TRAF1, TRAF2, TRAF3, TRAF6, TRAFD1, TRAM1, TRAPPC3, TRIM4, TRIP12, TRIP13, TRIP4, TRMT112, TROAP, TRRAP, TRUB1, TSC1, TSC2, TSEN15, TSEN34, TSFM, TSG101, TSN, TSNAX, TSPO, TSR3, TTC28, TTF2, TTI1, TTK, TTLL12, TUBG1, TUBGCP2, TUBGCP3, TXNDC5, UBA5, UBAC2, UBE2D3, UBE2E1, UBE2K, UBE2M, UBE2N, UBE2O, UBE2S, UBE2V1, UBE2Z, UBE3C, UBE4A, UBL4A, UBR5, UBXN6, UBXN7, UCHL1, UCHL5, UFL1, UGGT1, UMPS, UNC45A, UQCR10, UQCRC1, UQCRC2, USO1, USP1, USP10, USP19, USP30, USP7, USP9X, VAC14, VAPA, VAPB, VAT1, VCPIP1, VDAC1, VIPAS39, VKORC1, VKORC1L1, VPS13C, VPS18, VPS25, VPS26B, VPS26C, VPS33A, VPS33B, VPS35, VPS36, VPS45, VPS50, VPS51, VPS52, VPS53, VRK1, VRK2, VTA1, WAPL, WASHC5, WDFY1, WDR11, WDR18, WDR26, WDR45, WDR62, WFS1, WNK1, WRNIP1, XPO4, XPO5, XPO6, XPO7, XPOT, XPR1, YEATS2, YIPF5, YKT6, YRDC, ZC3H7A, ZC3HAV1L, ZC3HC1, ZDHHC17, ZDHHC4, ZFYVE16, ZFYVE26, ZMYM1, ZMYM3, ZNF324, ZNF622, ZNHIT2, ZSWIM8, ZW10, ZWILCH

Column: media-1.xlsx-1_MAVS-FL_vs_MAVS-Cterm_CTRL-gene_id; media-1.xlsx-1_MAVS-FL_vs_MAVS-Cterm_CTRL-gene_name
Caption: further editing sites emerged when comparing APOBEC1-MAVSFL to each control individually (Fig. 4B and **Table S1**)
Genes (104): AKIRIN1, ANXA5, ARF4, ATF3, ATP6V1A, B2M, BAG4, BTBD1, CANX, CAPRIN1, CAPZA1, CCDC117, CCNI, CDC42, CDC50A, CDV3, CNOT7, CPNE3, DCTN4, DDX6, DEK, DESI2, DPYSL3, DTX3L, EIF1AX, EIF4B, EIF4EBP2, EIF4G2, ENAH, EPSTI1, ETV3, EXOC5, FAM168B, FBXO28, FMR1, G3BP2, GLUL, GOLPH3, GRPEL2, HELZ2, HIGD1A, HNRNPA0, HNRNPK, HSPE1-MOB4, IFIT2, IFNB1, INSIG1, LIN28B, LIN52, MAX, MCL1, MGST1, MRPL42, MTAP, MTMR1, MTPN, NAA50, NCOA7, NDC1, NLRC5, NOAZFP, NUCKS1, NUS1, OBI1, PAFAH1B2, PAPOLA, PLS3, PMAIP1, PPP1CC, PRDX6, PRKAR1A, PRNP, PSAT1, PTGES3, RAD51AP1, RAP1B, RNF138, RTN4, SAV1, SECTM1, SELENOF, SERINC1, SFXN1, SRSF1, SRSF2, SUDS3, SURF4, SYNCRIP, TMBIM4, TMED2, TMED7, TMEM33, TNFAIP3, TOMM20, UBE2E3, UBP1, UBQLN1, USP1, XBP1, YWHAQ, YY1, ZNF367, ZNF664, ZRANB2

Column: media-1.xlsx-2_MAVS-FL_vs_CTRL-gene_id; media-1.xlsx-2_MAVS-FL_vs_CTRL-gene_name
Caption: further editing sites emerged when comparing APOBEC1-MAVSFL to each control individually (Fig. 4B and **Table S1**)
Genes (216): ABCE1, ADGRL3, ADO, AKIRIN1, ALKBH5, AMD1, ANKRD13C, ANP32E, ANXA5, ARF4, ARPC5, ATAD1, ATF3, ATG7, ATP6V1A, B2M, BAG4, BCLAF1, BRIX1, BTBD1, C1orf115, CALM1, CALU, CAMLG, CANX, CAPRIN1, CAPZA1, CCDC117, CCDC47, CCNG1, CCNI, CD46, CDC42, CDC50A, CDV3, CEP112, CFL2, CKAP2, CLDN12, CMTM6, CNIH1, CNOT7, CNTNAP3, COL4A5, CPNE3, CSNK1A1, CWC15, CYCS, DCTN4, DDX17, DDX21, DDX3X, DDX6, DEK, DENR, DESI2, DPY19L2, DPYSL3, DTX3L, EI24, EIF1AX, EIF4B, EIF4EBP2, EIF4G2, EIF5, ELK1, ENAH, EPSTI1, ETV3, EXOC5, FAM168B, FBXO28, FMR1, FUS, G3BP1, G3BP2, GABARAPL2, GJA1, GLUL, GOLPH3, GRPEL2, H3-3B, HDAC2, HEG1, HELZ2, HEY1, HIGD1A, HMGN1, HNRNPA0, HNRNPK, HPRT1, HSPE1-MOB4, IFIT2, IFNB1, INSIG1, INTS8, KLHL42, LIN28B, LIN52, LRATD2, MAF, MAPK1IP1L, MARCKS, MAX, MC1R, MCL1, MED13, MGST1, MID1, MMGT1, MRPL42, MTAP, MTMR1, MTPN, NAA50, NCOA7, NDC1, NFKBIA, NLRC5, NOAZFP, NUCKS1, NUP43, NUS1, OBI1, OXSR1, P4HA1, PAFAH1B2, PAICS, PAPOLA, PARG, PLS3, PMAIP1, POM121C, PPP1CC, PPP4R2, PRDX6, PRELID3B, PRKAR1A, PRNP, PRPS2, PSAT1, PTGES3, PTMA, PTP4A1, PTP4A2, PTPN11, RAB7A, RABGGTB, RAD1, RAD51AP1, RAP1B, RBM15B, RBM18, RBMX, RC3H2, RNF138, RNF144A, RNF43, RPS21, RPS6KL1, RRP8, RTN4, RYBP, SACM1L, SARAF, SAV1, SDC4, SDHD, SECTM1, SELENOF, SENP7, SERINC1, SERP1, SFXN1, SLC35G2, SLC39A6, SLC5A3, SRP9, SRSF1, SRSF2, STARD7, SUDS3, SURF4, SYNCRIP, SYNM, TFDP1, TMBIM4, TMED10, TMED2, TMED7, TMEM33, TMEM51, TNFAIP3, TOMM20, TRA2B, TSN, TVP23B, UBE2D2, UBE2E3, UBFD1, UBP1, UBQLN1, UNG, UQCRHL, USP1, VBP1, VGLL4, XBP1, YWHAG, YWHAQ, YY1, ZC3H11A, ZC3HAV1, ZNF367, ZNF664, ZRANB2

Column: media-1.xlsx-3_MAVS-FL_vs_MAVS-Cterm-gene_id; media-1.xlsx-3_MAVS-FL_vs_MAVS-Cterm-gene_name
Caption: further editing sites emerged when comparing APOBEC1-MAVSFL to each control individually (Fig. 4B and **Table S1**)
Genes (170): ACP1, ACTR2, AKIRIN1, AMD1, ANXA5, ARF4, ATF3, ATP6V1A, ATP6V1E2, B2M, BAG4, BEX2, BMAL2, BTBD1, C8orf33, CALU, CAND2, CANX, CAPRIN1, CAPZA1, CCDC117, CCND2, CCNI, CCT6A, CDC42, CDC50A, CDV3, CHRAC1, CNIH1, CNOT11, CNOT7, CPNE3, DAZAP2, DCTN4, DDX59, DDX6, DEK, DESI2, DPYSL3, DSG2, DTX3L, E2F6, EIF1AX, EIF2S3, EIF4B, EIF4EBP2, EIF4G2, ELOVL5, ENAH, EPSTI1, ETV3, EXOC5, FAM168B, FARP1, FBXO28, FMR1, G3BP2, GEMIN4, GLO1, GLUL, GNB1, GOLPH3, GPATCH2, GRPEL2, HELZ2, HIGD1A, HNRNPA0, HNRNPK, HSPE1-MOB4, IFIT2, IFNB1, INO80D, INSIG1, KLF6, KPNA6, LIN28B, LIN52, LYPLA1, MAD2L1, MARK3, MAX, MCL1, MED31, MGST1, MRPL42, MSI2, MTAP, MTMR1, MTPN, NAA50, NADK, NAP1L1, NBPF10, NCOA7, NDC1, NFKBIA, NGRN, NIBAN1, NLRC5, NOAZFP, NUCKS1, NUS1, OBI1, ODC1, PAFAH1B2, PAPOLA, PHTF1, PLS3, PMAIP1, PPP1CC, PPP2CA, PRDX6, PRKAR1A, PRNP, PSAT1, PTGES3, PTPN11, RAD51AP1, RAP1B, RBBP4, RBM3, RBPJ, REC8, RMND5A, RNF138, RNF149, RTN4, SAV1, SECTM1, SELENOF, SERINC1, SFXN1, SLC25A37, SLC39A9, SMPDL3B, SRP9, SRSF1, SRSF10, SRSF2, SUDS3, SURF4, SYNCRIP, TAS2R3, TMBIM4, TMCO1, TMED2, TMED7, TMEM223, TMEM33, TMX1, TNFAIP3, TOMM20, UBE2E3, UBE2I, UBP1, UBQLN1, USP1, XBP1, YWHAQ, YWHAZ, YY1, ZBTB44, ZC3HAV1, ZFP91, ZMPSTE24, ZNF367, ZNF664, ZNF746, ZNG1F, ZRANB2

Column: media-1.xlsx-4_MAVS-Cterm_vs_CTRL-gene_id; media-1.xlsx-4_MAVS-Cterm_vs_CTRL-gene_name
Caption: further editing sites emerged when comparing APOBEC1-MAVSFL to each control individually (Fig. 4B and **Table S1**)
Genes (67): ARID2, ATF3, CADM1, CALM1, CAPZA1, CCDC117, CDKN2A, CDV3, CGGBP1, COG6, COPS5, CSDE1, DDX21, DENND4A, DNAJB1, DNAJB6, FAM204A, FKBP1A, FKTN, G3BP2, GPD1L, GSTZ1, H3-3B, HOXD9, HSD17B11, HSPA4, INSIG1, LRP11, MAGT1, MAST2, MAVS, MC1R, MORF4L1, MSTO1, NSUN4, NUDT21, PCBP2, PIGX, PKN2, PMAIP1, PPP6C, PTP4A1, PTPMT1, PTPN11, RAB3D, RABIF, RAD23B, RANBP1, RAP1B, RBM20, RPN1, SCD, SENP7, SHOC2, SLC39A6, SMG1, STK11, SURF4, TFDP1, TGIF2, TMEM8B, TRA2B, TXNIP, USP1, VBP1, WAC, YWHAG

Column: media-3.xlsx-Primers_RT-qPCR-Taqman_Primer-Probe_Assays_from_IDT
Caption: pipeline to identify RNAs with increased C-to-T editing with APOBEC1-MAVSFL as compared to controls (**Supplementary Data S1**)
Genes (5): HPRT1, IFIT1, IFIT2, IFNB1, PMAIP1

Column: media-3.xlsx-siRNAs-IDT_dsiRNAs
Caption: pipeline to identify RNAs with increased C-to-T editing with APOBEC1-MAVSFL as compared to controls (**Supplementary Data S1**)
Genes (35): ANKLE2, ARHGAP29, ATP6V0D1, DHRS7, DOLK, ERGIC1, FAM171A1, GALNT1, GDI2, GPX8, GSPT2, IRF3, KDM1A, LAMTOR2, LANCL1, MAVS, MTARC2, PFAS, PIGG, PNP, PPA1, PSMB6, RAB13, SAMD1, SEC24A, SFT2D2, SLC35F6, SRPRA, STIL, STXBP1, TOMM22, TSR3, VAC14, VPS50, ZNF622
